Paper: PMC12532604
Gene lists read by software from the paper's tables and supplementary files (Rummagene). Names were converted to human gene symbols, whatever the organism studied; row order is not kept.

Column: 41591_2025_Article_3890.nxml-Table_1-Protein
Genes (33): ACTN2 ALDH3A1 ART3 CA3 CORO6 CSRP3 DTNB DUSP29 EDA2R FGF21 GZMH HS6ST2 HSPB6 KLHL41 KLK4 LEP LIF MB MEGF10 MYBPC1 MYBPC2 MYL11 MYL3 MYOM2 MYOM3 NEB NEFL RBFOX3 RNASE3 SSC4D TNNI3 TPM3 TTN
